Paper: PMC12495848
Gene lists read by software from the paper's tables and supplementary files (Rummagene). Names were converted to human gene symbols, whatever the organism studied; row order is not kept.

Column: 13148_2025_1972_MOESM2_ESM.xlsx-Supplementary_Table_1-UCSC_RefGene_Name
Genes (38): ADAM19, BCL2L14, C9orf50, CCNG1, CDH13, CFAP161, CHCHD5, CLDN15, CSGALNACT1, DNAH2, DSCAML1, DYM, EDARADD, ESYT2, GALNT2, HACD4, HIVEP2, IGDCC3, MIER1, MTHFS, NTM, PITPNA, PLA2G4C, PTPN2, PTPRN2, RINL, RIPK4, RNF19A, RPH3AL, RPIA, RPS15A, SSBP3, SVIL, TFEB, TM2D3, TMEM256, TPST1, TTC27
